Paper: PMC11634743
Source: Rummagene, which extracts columns of genes from supplementary tables. Genes are given as human symbols even where the study used another organism, and not in the table's order.

Column: ACEL-23-e14312-s013.xlsx-HUVEC_H2O2_244-Unnamed_1
Genes (244): SYAP1 CNOT12 PIK3R6 GLB1 SCCPDH PLAA RAB14 MYOT CD59 ABCB6 FAN1 MAN2B1 ATP2C1 PARVA LAMA5 ATP6AP2 TGOLN2 SDCBP FAF2 RGS10 ADRM1 TM9SF2 ALAD HLA-B PPP2CA SNX27 STXBP2 BICD2 BCAM HHIP TUBA4A CD151 GNS FGD5 AGO2 HSPA6 FARP1 PTPRE STX7 GNG5 GNB2 HLA-A UNC5B TGM1 EXOC8 CRELD2 EHD3 MLKL LAMP1 SLC16A3 PPP1R12A DVL2 ISG15 IRAK4 UBQLN2 HLA-E SMURF2 NUMA1 FUCA1 MARCKS RAB12 SLCO4C1 PCYOX1L UACA NPC2 IGF1R AGTRAP LTBP2 KNTC1 MFAP1 CTSB SLC48A1 VWF BST2 SLC7A5 TSPAN3 PRKCA AAMP NHERF1 GNAI3 ARHGEF1 ACTL6A STX3 ITPRID2 PIP4K2A TLR6 CACNA2D1 KPNA2 S100A14 HEXB CORO1A PXDN FADS2 KIAA0319L ESM1 GPD1L NIBAN1 ARF5 ACVRL1 CLDN11 PLXNA1 GLG1 SMPD1 GSDMD PALM SERINC1 TPX2 FYN PTPRB NMT2 TSPAN6 HMCN1 ENAH SVIL DCBLD2 CPNE3 RAB3GAP2 VAMP5 DGKA NT5E BMP6 BACE2 CMTM6 GRB10 MAGED2 PSTPIP2 S100P SCARB1 LCP1 CYB5R1 GPR107 F8 DIAPH1 LCN15 PAFAH1B2 LRRFIP1 APLP2 PDCD10 RAB23 GAA DSP APOC3 TBC1D2 ATP1B1 DNAJC9 TBC1D24 ANO6 YARS1 BASP1 COL4A1 COTL1 DST ARID2 DNAH5 SLC44A2 CDH13 SLC2A1 PXK SMAD3 SIRPA NPY5R SLC38A2 PDPK1 ADD1 FASN ADGRE3 GPRC5D VTI1B GSTM2 COL1A1 REPS1 SLC25A11 GALNS PRCP COL5A1 MMP14 USE1 SORD SNX5 DLG1 TWSG1 MMP2 PRNP SERPINB2 CDSN S100A8 CST3 COL1A2 MPZL1 MTMR6 ANGPT2 ASAH1 UBB ERC1 SPTBN2 ANPEP DCTN3 CALML5 RAB35 MX1 SERPINB8 GSDMA ARSA RALB PACSIN2 CD99 CCDC40 ARG1 AKT1 RFTN1 THEM6 SRGAP2 TGM3 ELMO1 TTYH3 HOMER3 EPB41L2 ATP6V1G1 TM4SF1 SNAP29 HDAC6 HEBP1 CTSS DNASE1L1 APOL2 HMGN2 QRICH1 CTSZ FNBP1L PCDH1 VPS28 PCYT1A TTN CD55 VANGL1 DPP4 MARCKSL1 CTSA SYNE1 S100A16 APOB TJP2 TRIP10 S100A6

Column: ACEL-23-e14312-s013.xlsx-NHLF_ETO_327-Unnamed_1
Genes (325): PEX19 SLC25A4 PRCP RCC2 MOSPD2 IGFBP4 APOM PLAT CTSZ ACSBG1 PIP4P1 EPHA2 CLIC1 ADGRE5 PLXNB2 SLC4A1AP MPZL1 NIT2 GLUL APOL2 CDIPT FMR1 LTBP1 GNAQ HSPA1L MAPK14 DSC3 ATP6V1G1 PLXNA4 APPL1 SNX5 ATP6V1H ECEL1 SRC SRP14 CYB5R1 MANBA NIPSNAP1 PLXNA3 NECAP1 PIGU QRICH1 PRRC2A PDZD2 DCLK1 GPSM1 MME KDSR MFGE8 ITGA7 CTSK PIP4P2 SYMPK GALNS P2RX4 CKAP5 GPC1 EPB41L3 COMT RTN3 CPA4 PRNP PXDN MUC16 LNPEP MGST2 SLC25A13 PHKB SELENOS PTCD3 PLBD2 SFRP1 COMMD4 FKRP GNA13 ATP8B1 CACNA2D1 LGMN YPEL5 OSGEP PCDHB5 COL4A2 TIMP1 CAV2 SDC4 RAB15 SMIM20 STXBP5 KNTC1 CD63 GPRC5A RRP8 PLA2G15 GNAL ANXA4 OSBPL3 ANKRD13A S100A16 TTYH3 PIP4K2B PODXL YTHDC1 F2R CEMIP NAGLU FADS2 EPB41L2 INPP5F ABCC6 TAOK3 CLMP NUMB COL18A1 IQGAP3 HMCN1 VPS37B ANO6 VMP1 SLC48A1 PKN2 SLC39A1 KCNMA1 NECAP2 ANGPTL6 TSG101 RAB3A MAGED2 EPS8 AP1S1 WASL IVL SRR TRIM4 PAM KIAA0319L RND3 IL6ST PTK7 SORT1 SLC27A1 RPL36AL ITPR1 THY1 RAC2 PSTPIP2 CDH2 CD2AP INPPL1 ADAM10 LOXL4 CTSA CD59 CYSTM1 KPNA2 ITSN2 SLC12A9 ALAD FARP1 SLC2A3 MARK3 CHMP4A TMEM59 VAV2 IFIT5 TMUB1 WASHC2A MTCL1 NDC1 CTSO S100A9 APLP2 FUCA2 PLCH1 FAF2 HMGB1 GREM1 GGT7 MAGT1 CLDN11 CAVIN4 ERBIN YIPF1 HMGB2 APH1B ATP2C1 RIN1 PALS1 GALNT2 IFI30 HSPA6 KLC2 CNPY4 EPN2 HLA-C IMPDH1 GPX7 PON2 APPL2 RAB9A AKT1 PAFAH1B2 SRGAP2 FLAD1 RAB38 GALNT1 IKBKB MMP1 NPTN NAPRT SERPINE2 EMILIN1 CSNK1D VASN ATP5PO FUCA1 CLNS1A NEDD4 SEPHS1 WASF2 EPDR1 OSBP ACY1 SPATA20 RIPK1 CTSB ATP4A ICAM1 PACSIN3 LAMB2 LANCL1 RPL39 KCNIP2 FAM3C DPCD CPD DNAJA3 MTM1 AIG1 EXOC8 DPP4 SAMHD1 TNFRSF10B PSAP NEU1 GLIPR2 ADPGK STIM1 DNAJC13 NF2 AP1S2 APP CERCAM YIPF3 MGST1 TMEM11 VCAN LRP10 LPCAT1 TIPE3 UTP20 RYR3 GAP43 PDS5A SMPDL3A PTK2 MYOT PDCD10 PPP5C LAMP1 STRN DEGS1 RAB4B CRK DAGLB TNFRSF10D OCRL PIK3R6 ATRN MYO10 GPNMB DOCK5 EXOC2 CCN2 GOPC NEXN KIFAP3 TIMP3 GNB1 CYB5R3 ARSB RAB29 TGFB1I1 CNRIP1 METAP2 GUSB RILPL1 TMEM123 VPS4A DNAJC9 PRKD1 CYBRD1 RAB22A PECAM1 CCDC39 INS DNM2 CCDC88A RAB3GAP2 GSTM2 ERC1 ATP7A PYCARD EFR3A CPNE1 COA6 ATP1A4 GLA GSK3B ADAM9 GNAI1 NPC2 TMED10 GAPVD1 FAS AGO2

Column: ACEL-23-e14312-s013.xlsx-NHLF_H2O2_392-Unnamed_1
Genes (391): SNX27 KCNIP2 KIAA0319L RCC2 CD63 SLC4A1AP DOCK5 SCCPDH RPL39 EXOC1 TSG101 ADPGK MARK3 GAS6 FAF1 ATP6AP2 DCLK1 EMC10 SLC31A1 CALML5 CALB2 PACSIN2 RAB18 MME MIB1 SHROOM3 CCN1 CEMIP SCARA3 RIN1 STXBP5 ATRN EPPK1 ASAP1 PRKAR2A PLXNA3 CRK RAP2C ADAM17 NAPRT SOD3 FAM3C ANXA4 SYNE1 KIFAP3 RAB3D CPA4 RRP12 HM13 RAB31 NEDD4 MAN2B1 ASPM ATP6V0A2 RIPK1 TBC1D10B OIT3 NTM HSPA6 IMPDH1 CGN PALS1 MAPRE1 CYB5R1 GNAI1 TYRO3 CPE TSPAN3 OSBP TBC1D15 CCDC39 VMP1 NECAP2 RFTN1 ANO6 HMGB2 DLGAP4 PDCD10 SCARB1 NEXN SLC9A6 SRC SLC1A1 ZDHHC5 CARD11 ATAD1 PKN1 OSBPL3 SLC25A4 PIP4P2 RAPGEF2 TJAP1 PAK1 EPN2 CLMP BST1 PKD2 COMT PI4KA JPT2 MYO10 KLC2 PPIE ALAD ANKRD13A A2ML1 RNASET2 CD82 FAP GPNMB DEGS1 PLXNA4 AKT1 ANTXR1 COPRS ITPRID2 AGL GPC1 PLBD2 STAMBP CD36 CD151 THY1 NPC1 CTSK PACSIN1 COMMD4 NEU1 FCHO2 HMGB1 ANTXR2 PTPRS TGFB1I1 AGA DHRSX ABCC4 APOL2 ATP6V1G1 SLC9A1 SHC2 STRN3 SLC33A1 GNB1 APPL2 FUCA1 CDC6 GLA ITPR1 CYSTM1 DSC1 INS DPCD IVL DAG1 APP THBS2 GABARAP ADAM9 CSNK2B RAB12 RNF31 TIMP1 GLIPR2 STIM1 PEX19 RDX PTEN SYMPK S100A7 SLC20A2 SYNJ2 PLSCR3 APLP2 YPEL5 ERC2 OLFML2A QSOX1 TM7SF3 AZGP1 PKN2 LXN RNF114 LRP10 AGRN PAFAH1B2 GPX7 APOB INPPL1 COA6 TNFRSF10B NIPSNAP1 COL18A1 PON2 NMI NHLRC2 SYAP1 LAMP1 SLC27A1 KCMF1 CABYR ICAM1 IKBKB GSK3B EPHA2 LAMB3 CTSA RND3 GYPC LTBP2 LAMP2 KPNA2 AP1S2 PXDN YES1 GSTM2 SRR NECAP1 CDH2 MGST1 FRMD6 PRRC2A CNPY4 ITGA7 CSNK1D RGS20 AAMP CTNNAL1 SNTB1 CD2AP SEMA3C PSMB1 STK10 FAS QRICH1 LGMN EPS8 CLIC1 RAB4B TRPM4 AQP1 LRP1B SERPINE2 ATP4A MAGED1 VCAN FARP1 MYOT PIP4P1 CTSZ NAGLU LAMA5 SRP14 ATP9A DNAJC13 ITM2B COMMD3 MGST2 NOTCH2 LOXL4 PYCARD RTN3 RILPL1 TRAPPC1 EPB41L3 STK11IP F2R AIFM2 SLC38A1 IFIT5 RRAD NPTN ERBB2 PSAP SLC16A2 DLC1 MAGT1 GNA11 TNIK IQGAP3 APOOL NUMB GPR142 BGN PLCE1 ARSA SNX5 IFI30 UAP1 ATP5PF RAB22A FCGRT GAP43 ATP6V1H LTBP1 DFFA NCK1 PAM DRP2 TMED1 OR52N2 PACSIN3 GUSB HLA-C SORT1 SLC2A3 WNT5B CDK13 DSP NFASC ATG7 CCDC25 RAB10 LGALS3 GPD1L BIN1 COL5A1 GAPVD1 ILK ERC1 OCRL COL16A1 CYBRD1 TPM1 IFI35 PHKB RAB29 CAV2 FNBP1 CAVIN4 SLC15A4 EMILIN1 ACY1 PPP1R9B CDIPT PLCG1 S100A9 CERCAM ADAM10 LANCL2 GNAT1 TRADD CYLD DCXR TMEM119 COL4A2 DTNA SNX4 TMEM123 ERBIN RYR1 IMPDH2 TBC1D10A NPC2 RAB3A OSGEP AP1M1 TBCD CD59 LPAR1 TIPE3 GREM1 MPDZ PTX3 SPATA20 RRP8 CPQ PSMD7 SMIM20 FN1 ARPC2 DIS3L PIP4K2B VAMP4 ATP6V1B1 LIN7C SLC30A1 SLC48A1 TIMP2 GPRC5A CUL1 PCDHB5 MMP2 RTN2 KRT18 YIPF4 APH1B HMCN1 CTSO JPH4 GLIPR1 SMPD4

Column: ACEL-23-e14312-s010.xlsx-L-R_interactions_S_DEPs-Unnamed_2
Genes (127): ITGB1 SEMA5B CCL5 TXLNA CCR1 MMP2 DHH CHL1 IGF2R FYN LRPAP1 FLRT2 COMP GNAI3 TAC1 GLG1 MPZL1 HLA-A ATP1B1 CD69 TPSG1 SFTPD BST2 PYY TSPAN33 TGFB3 ITGA3 PAM GPC3 APOE COL1A2 CXCL2 CD99 HLA-B SEMA6D PTAFR GIP SLIT2 CD47 FGFR4 NPY ITGA6 VIP AGTR1 SEMA6C LAMA1 ADRB2 DCN AMELX CXCL11 ADAM10 NT5E CCL22 IGF2 CXCL9 BMP10 REN TJP2 GDF2 VWF AMELY SEMA3G FLRT3 TLR6 FLRT1 PTPRC COL5A1 SEMA3F MET GCG NTN1 KIAA0319L TSPAN3 SHH TGOLN2 SELE CD55 ACVRL1 ITGA7 MMP14 CCL11 SIRPA ITGB4 ZG16B FN1 CPNE3 CD14 CD59 IHH HLA-E S100A8 GHRH PRNP FZD7 SEMA3B INS APOB SEMA3A VCAN F2RL1 SEMA3C CXCR4 COL1A1 PPY CARD11 NPPB CXCL10 PLXNA1 CDH13 CXCL12 BMP6 SEMA4A IGF1R TNC ANGPT2 ADCYAP1 CAV1 COL4A1 SEMA3D IGF1 SEMA5A NOTCH4 SIGLEC8 LAMA5 MMP7 TGFB1 F8

Column: ACEL-23-e14312-s010.xlsx-L-R_interactions_S_DEPs-Unnamed_5
Genes (114): APLP2 LAIR1 GNAI2 PILRB COL4A2 LSR LILRA4 TYROBP CLDN5 IGF1R LRP4 COL3A1 KIR2DS4 NEGR1 CLDN1 EGFR SCARB1 CD93 ATP6AP2 PRNP ITGA4 BTN3A1 ERBB2 BCAM SIGLEC1 STX3 KIR2DL2 KIR2DL1 COL4A5 DPP4 MPZL3 TIGIT ADGRE5 SPN CLDN4 AGTR2 SDC3 CLDN6 ASGR2 CDH1 ITGA2B ACVR2A CD2 UNC5B SDC2 TNFRSF25 MOG HTR1A NPY5R ACVRL1 GP5 CD99 GP1BB NCAM2 SDC1 CLDN3 PTPRB ADAM10 TGFBR1 CLDN2 COL4A1 ATP1B1 TLR6 DDR2 TMPRSS6 UNC5A LILRB1 ITGA9 GP1BA KIAA0319L LDLR ITGA5 NT5E CDH5 CLDN8 DDR1 LRP1 HHIP TEK AGER CD36 TREM2 KIR3DL1 COL4A3 ITGB1 CLDN7 CD44 STAB1 LRP2 COL1A1 SIGLEC10 CD151 SIRPA KIR3DL2 TNFSF15 F2R GHR MPZL1 GP9 FCRL1 ITGB3 KLRK1 CLDN11 GLG1 ILDR1 PILRA LILRB2 TNFRSF11B COL1A2 PLXNA1 KLRD1 CR1 LAMP1 COL4A6

Column: ACEL-23-e14312-s010.xlsx-L-R_interactions_S_DEPs-Unnamed_11
Genes (177): PROCR SEMA6B ITGB3 TNFSF10 PTAFR MDK APP EBI3 PTK2 SEMA5B MFGE8 CAV1 SEMA3G CLMP GNA13 AMELX GHRH VEGFA ITGB5 PLAT SELE VWF DNAJA3 CXCL2 IL6 GNAI2 BDNF PIGR TSPAN33 THY1 CD55 HLA-A LRPAP1 CNTF TGM2 F2 PSAP GIP ITGA2B F2RL1 CCN2 SEMA4G GPC4 CARD11 LAMA1 FGFR3 EFNA4 TAC1 IGF2R SERPINE2 CD47 MMP1 EFNB2 RSPO3 EFNA5 GRN CD63 PON2 INS SEMA3A ANGPTL4 S100A9 FASLG IL6ST ADRB2 GNAI1 HMGB1 SFRP1 CCL5 MMP2 CXCL10 SLIT2 LPL ITGAV CD1B PECAM1 CCL21 TNFSF13 SEMA3B SEMA4C FBLN1 CXCL9 PYY PARD3 AMELY DSC3 SIGLEC8 NPTN FADD PAM SRC CCL11 EPHA2 NPY CXCL12 KIAA0319L AXL CD59 LRRN2 VIP ADCYAP1 LAMA2 IGFBP4 TNC SLIT1 ITGA7 PTN LIF PTPRC NGF CASP8 CD177 ITGA3 NTS FGFR4 ITGA6 CNTN4 IL11 PLXNB1 BMP2 IL2RB COL4A2 FZD7 CTF1 VCAN ITGB1 HLA-DRA EFNA1 SEMA3F STUB1 PRNP DSG2 PTK7 CCR1 NPPB FBLN2 SEMA6A FGFR2 SEMA6D EFNA2 LILRA3 MET FN1 SELL TSPAN3 SEMA3C CXCL11 COMP CDH2 FGFR1 EFNA3 EPHA3 SEMA5A CCL22 GPC1 SEMA4D GNB1 GCG ADAM10 ASIP TIMP1 NCSTN SEMA4A BICD1 HLA-C CXCR4 ICAM1 TIMP3 LRP1 FGF2 OSM SEMA3D MPZL1 COL18A1 SEMA4B SDC4 LTBP1

Column: ACEL-23-e14312-s010.xlsx-L-R_interactions_S_DEPs-Unnamed_14
Genes (151): DDR2 TSPAN10 NPTN PLXNB2 ITGAM KIR2DL2 CD38 LRP2 TBXA2R F2R ITGB3 FZD8 LRP1 EGFR TNFRSF11B CD44 KIR2DL1 FLT1 NGFR KIR2DS1 TLR3 LILRA3 LILRB1 TLR6 ITGB1 APP LILRA1 CD151 ICAM1 SPN KIR2DS5 IL2RA NCAM1 VCAN LILRB2 APLP2 HTR2A CD1B ITGAV FAS PECAM1 VCAM1 SELPLG KIT CD2 ADAM12 ITGA2 CELSR1 EPOR TLR2 PODXL NTRK1 ADAM9 ITGB2 CD53 SDC4 TMEM123 TNFRSF10D PLXNA4 PRNP CD63 KIR2DS4 CD93 VSIG10 ATRN FN1 HAVCR2 ITGA5 TSPAN15 TNC ADGRE5 EFNA3 ERBB3 SORT1 LRP6 FGFR1 KIAA0319L PDGFRB TSPAN14 SELP LAMP1 COL18A1 DNAJA3 AGER CXCR4 CD74 KIR2DL5A IGF1R TNFRSF10B COL1A2 IL2RG UNC5A CNTN1 CLDN11 CD81 EZR GRM7 COL1A1 INSR MPZL1 KIR2DS2 GPR37L1 TSPAN5 EPHA2 IL6ST THBD ITGA4 DSG1 DSC3 ERBB2 HBEGF FZD6 TLR4 TSPAN17 ITGA7 ERBB4 TNFSF15 NOTCH1 GREM1 HTR1A TSPAN33 STAB1 AGTR2 GPR37 KIR2DL3 TNFRSF21 TNFRSF25 FGFR3 DDR1 GPC1 HLA-C TNR MSN FAP COL4A2 MPZL3 ITGB5 CDH2 FPR2 CNTN3 CRTAM EFNB1 ADAM10 PLXNA3 DPP4 KDR SIGLEC1 ADAM17 JAML ILDR1 LDLR

Column: ACEL-23-e14312-s010.xlsx-L-R_interactions_S_DEPs-Unnamed_20
Genes (221): ITGA2B FBLN1 ITGA7 CNTN1 EFNB1 CLMP LAMA1 HLA-DRA DLK1 INS LRP1B THBS2 SLIT2 OPCML PIK3R1 SEMA3G CA2 COL1A2 EFNA1 EREG LPL PYY PTPRS LRRN2 THBS1 ETV5 APOB ITGAV AMELY TAC1 MS4A1 DLL3 F2RL1 ERBB2 NTS SEMA5A PLG GRB7 EFNA3 CTNNB1 S100A9 NPPB LAMA2 SRC EPHA3 NTM HBEGF FASLG CASP8 TIMP3 TYRO3 SEMA3F LINGO4 SIGLEC8 SEMA3D FN1 REN BMP2 CD79B HSP90AA1 PEPD ITGB3 HLA-C AREG PIGR CDC37 NCSTN DYM GNAI2 HSP90AB1 MET LIN7C KIAA0319L TNFRSF17 SEMA3A PRL CD82 PARD3 WNT5B PCSK9 PTK2 THY1 PROCR TIMP2 SELL LTBP1 EDNRB ITGB4 DLL4 PSAP STAB1 FGF2 CARD11 HSPG2 PTN CCL21 BDNF NPTN EFNA5 FADD SERPINE2 HLA-A FGFR4 ADAM17 VCAN PTPRO ADAM10 GAS6 FAP GCG ITGA5 SERPINA7 TLR2 VWF ITGA4 TLR6 JAG2 EGF CD6 APP SEMA6A ITGA3 HMGB1 DLL1 HAS2 AMELX LGALS3 SEMA4A TGFA LAMA5 DAG1 BTC LIPH ITGB1 COL18A1 TSPAN3 AGRN DSC1 LRP1 GNAI1 IL6ST COL5A1 CAV1 TIMP1 NRP2 GRP STUB1 F2 NRG3 ERBB4 CD300LF CPNE3 GRN ICOSLG CD63 CCN1 COL1A1 SEMA5B GPC4 SEMA6B GIP EFNA4 EFNA2 COL4A2 SEMA6D DNAJA3 VEGFA HLA-DRB1 NRG2 PON2 SLITRK1 THBS3 AXL TREML2 CD47 MPDZ SEMA3B GGT1 SEMA3C NCAM1 NPY BICD1 JAG1 ITGB5 GNB1 TNC ITM2B ASIP PSEN1 MMP7 NFASC CD59 LIN7B PAM NGF ICAM1 BGN TNFSF10 NRG1 LILRA3 TNFSF13 ITGA6 SLIT1 SELE EDNRA COMP GPC1 APOE LRPAP1 IL2RB EGFR PLXNB1 CDH2 NRG4 EPHA2 FBLN2 CD9 CNTN4 MMP2 PROS1 FCGRT

Column: ACEL-23-e14312-s010.xlsx-L-R_interactions_S_DEPs-Unnamed_23
Genes (209): NTM NT5E PTPRS FGFR3 NPTN CNTN1 HAVCR2 CD81 PLXNA4 ITGA5 LILRB2 CD2 TMPRSS6 CELSR1 TSPAN33 TSPAN5 THBD LRP2 AGER TNFRSF10B NOTCH2 STAB1 ANXA2 ITGAV CD63 DSG1 SCARB1 DAG1 ERBB2 IL1RAPL2 COL1A2 ATRN SIGLEC1 LILRA1 UNC5A HTR2C FGFR1 COL4A2 LRRC4B ITGAM EZR CD82 HLA-C KIR2DS5 ITGA2 LRFN4 IL2RA SPN ITGB3 DDR2 SLITRK6 VSIG8 LRFN1 FN1 ROR2 MSN NGFR HTR1A ITGA4 ADAM17 PLAUR TSPAN15 ERBB3 TSHR NTRK3 DPP4 TSPAN14 IL1RAPL1 ITGB1 LRRC4C APLP2 GPR37 LILRB1 EGFR CXCR4 CLDN8 LILRA2 VCAM1 APP TNR NTRK1 LRRN3 SARAF LRP4 MCAM VCAN KIR2DS4 CDH2 ATP6AP2 JAML EPHA2 DSG2 CLDN4 CNTN3 NPR2 ABCA1 HAVCR1 TLR4 EPOR TLR3 KIR2DS1 IGFLR1 SDC3 MERTK KIT IGF1R CD44 INSR CD37 TSPAN17 GPR37L1 PLXNA3 GREM1 LRFN5 COL18A1 ENG SDC2 KIR2DL2 CD1B ITGA7 AQP1 ITGB2 AMIGO2 FAS FLT1 IL1RAP MAG KIR2DL3 KDR SELP CD53 COL13A1 FAP TYRO3 TNFSF15 SLITRK3 ITGA6 AXL BCAM FCGRT CD47 CD151 SLITRK2 TNFRSF21 KIR2DL1 SLITRK4 THBS2 LAIR1 GPC1 KIR2DL5A LRP1 DDR1 PLXND1 GNA11 CLDN5 LPAR1 IL2RG TNFRSF11B NFASC ITGB5 ICAM1 MPZL3 F11R LILRA3 NOTCH3 SORT1 TREM2 NRCAM LAMP1 CD36 KIR2DS2 CD93 F2R TMEM123 KIAA0319L TLR2 CLDN1 LDLR NOTCH1 NCAM1 SHISA4 CLDN11 ANTXR1 ADAM10 TLR6 EFNA3 ITGA9 UNC5D NEGR1 ADAM9 ITGA3 GRM7 SLC16A2 COL1A1 HTR2A TSPAN10 EFNB1 ILDR1 LSR LILRB5 MUSK SELPLG CD300E FPR2 THSD7A SDC1 CD74 SDC4 TNC

Column: ACEL-23-e14312-s002.xlsx-Shared_S_DEPs_human-Unnamed_1
Genes (27): QRICH1 GSTM2 LAMP1 SLC48A1 CTSZ CD59 APLP2 HMCN1 KPNA2 APOL2 NPC2 PAFAH1B2 ERC1 SNX5 ANO6 ALAD KIAA0319L MYOT FARP1 CYB5R1 PXDN AKT1 HSPA6 CTSA PDCD10 FUCA1 ATP6V1G1

Column: ACEL-23-e14312-s012.xlsx-inducer-specific_CS_markers-Table_S10_Inducer-specific_senescence_surface_markers
Genes (15): C1QTNF5 ITGB5 EMC10 TIMP2 PPT1 GNAQ SMPDL3B EPDR1 LIN7C EPO RUNX1T1 CNRIP1 CTHRC1 TSPAN3 ITPR1

Column: ACEL-23-e14312-s015.xlsx-S_DEPs_both_species-Unnamed_2
Genes (153): PON2 LCP1 HMGB2 ATP1A4 SERPINE2 EMC10 SDCBP USE1 SORD SEMA3C CACNA2D1 FAS LGMN KPNA2 PLA2G15 MARCKSL1 NF2 RRP8 NECAP1 HDAC6 ATP2C1 INPPL1 TJP2 EPDR1 PALS1 PPP1R9B CTSS PIP4P1 GLA ASAH1 ARF5 SVIL GNG5 NDC1 EPB41L2 AGA PLSCR3 SIRPA MFGE8 CD63 GAP43 EFR3A MMP2 SMPD1 THBS2 DTNA LPCAT1 COL1A1 GLB1 EPN2 EPPK1 CTNNAL1 TTYH3 THY1 TIMP2 ATP1B1 BASP1 ACSBG1 RAB3D MARK3 COTL1 ATP6AP2 ANKRD13A GUSB PLBD2 SYNE1 PHKB CSNK2B PLXNA1 ICAM1 PXDN EHD3 GNB1 MAN2B1 PALM NPC1 MPDZ S100A16 HEXB DAG1 CCN2 MME VPS28 OSBPL3 RCC2 MANBA CNRIP1 ARSA SNAP29 ITPR1 LGALS3 ZDHHC5 METAP2 SLC48A1 PSAP IGF1R RAPGEF2 NMT2 TIMP3 TM7SF3 COL18A1 CRELD2 PKN1 FMR1 SERPINB8 GPNMB IRAK4 MIB1 CORO1A ANPEP P2RX4 MMP14 CTSB TSPAN6 PDS5A MTCL1 FN1 NEXN OCRL CPE GPSM1 NEU1 SHROOM3 RAP2C LIN7C PAFAH1B2 SLC44A2 DPCD JPT2 RAB35 MAGED1 RNASET2 FLAD1 GPX7 FCHO2 ARG1 CTSZ NIBAN1 COL1A2 CD36 TSPAN3 ATAD1 GNAI1 SRR MYO10 STIM1 GNAQ SLC9A1 GLUL FNBP1 CCDC88A HMCN1 PTK7

Column: ACEL-23-e14312-s004.xlsx-Cell_adhesion_and_EV_related-Unnamed_3
Genes (107): FCER1G APPL2 HMOX1 BTK HPCA ATP9A LGALS3 MIB1 APPL1 FMR1 NUMB RAB9A STON1 RAC2 ANO6 RAB3D VPS4A PLD2 STXBP5 CORO1A LDLRAP1 PDPK1 VPS28 TLR2 HCK RAB29 CDC42 STXBP2 USE1 EPN2 FER ITGB2 CD36 PROM2 CD151 PPP3CB INPP5F PACSIN3 UBQLN2 RAB31 ERC2 PRKD1 DTNBP1 SDC1 NDRG4 WASL ARRB2 CASK PIP4P2 CLU LRP1 LAMP1 CDH13 GAS6 BIN1 SORL1 LPAR1 PYCARD SIRPA ATP2C1 HMGB1 CD14 SYNJ1 MSN PLS3 RAB12 RDX NEDD4 ANKRD13A ATAD1 SNAP29 PPT1 RAB15 DOCK2 RAB4B RAB21 RAB4A SNX4 S100A10 SRC ANXA1 PTX3 DNAJC13 GREM1 PACSIN2 ITGA2 DNAJC5 TSG101 SCARB1 SEPTIN5 EZR DNM2 CD63 PACSIN1 CHMP2A NF2 VAMP4 TGM2 APOE APOC3 SDC4 RAB3A CAV1 SDCBP SMPD1 CD2AP CD47

Column: ACEL-23-e14312-s004.xlsx-Cell_adhesion_and_EV_related-Unnamed_15
Genes (93): THY1 PTPN6 CRB2 PCDH1 STK10 PCDHB5 CD200 ICAM1 RAB10 CERCAM IGDCC4 SIRPA JAM3 FAT4 VEZT GNAS RAP2B FER TJP2 ITGA3 CDH11 GPC4 PCDHGA4 S100A8 ADGRV1 ARVCF ILK CDSN CDC42 DSP KRT18 EFR3A MCAM TTYH1 MYOT PCDHA4 ITGA8 CLIC1 NPTN ITGA1 VCL NFASC EGFR ITGA11 ATP1B2 PLPP3 DSC1 KIRREL1 CCN1 DSC3 CD44 ITGA7 ITGA5 TGFB2 MSN DLG1 IL1RAP CD2AP PTPRF S100A9 PKP4 RAC2 SRC CTNND2 ITGA2 ADAM9 LRP6 NT5E SERPINB8 CD47 TYRO3 PLXNB2 ITGB2 NEXN ROBO1 ITGB5 CD99 ITGA6 CDH13 ATP2C1 HMCN1 CTNNA2 JAM2 VMP1 PKD1 CLDN11 PARVA AQP4 VNN1 PTPRS PECAM1 TJP1 PTK7

Column: ACEL-23-e14312-s004.xlsx-Cell_adhesion_and_EV_related-Unnamed_18; ACEL-23-e14312-s004.xlsx-Cell_adhesion_and_EV_related-Unnamed_19
Genes (57): NEXN CD44 FAT4 VNN1 ITGA3 PLPP3 ITGA1 PCDHA4 JAM2 PKP4 KIRREL1 TTYH1 SERPINB8 MSN GNAS ITGA8 EGFR CDC42 THY1 CDH11 PKD1 ATP2C1 ITGB2 VCL PTPRF ARVCF ROBO1 ITGA5 FER TGFB2 CTNND2 GPC4 ITGA6 EFR3A TJP1 ADGRV1 ITGA2 ITGB5 TJP2 AQP4 PCDHGA4 LRP6 IGDCC4 CRB2 PTPN6 CD200 HMCN1 ATP1B2 CTNNA2 CD47 ITGA11 IL1RAP ICAM1 MCAM RAP2B VEZT JAM3

Column: ACEL-23-e14312-s017.pdf-7-FMR1_CD_8_T
Genes (44): USE1 THY1 NECAP1 SLC9A1 MFGE8 GPX7 SVIL PALM NDC1 SRR ICAM1 PIP4P1 MAN2B1 PHKB PLA2G15 PLXNA1 SLC48A1 VPS28 MME THBS2 SEMA3C PLSCR3 PLBD2 GLB1 LGMN PON2 TSPAN3 STIM1 OCRL MANBA SMPD1 NEU1 PSAP TIMP2 SLC44A2 PTK7 GUSB MMP2 RNASET2 RAB3D IRAK4 MMP14 NEXN SERPINB8
